Paper: PMC4317169 (part 2 of 4)
Source: Rummagene, which extracts columns of genes from supplementary tables. Genes are given as human symbols even where the study used another organism, and not in the table's order.

Column: supp_gr.181016.114_FileS2.txt--geneName
Caption: Supplemental Material
Genes (1689): AACS, AASDH, ABCA7, ABCD3, ABHD17A, ABHD18, ABI1, ABI2, ABITRAM, ABO, ABRAXAS1, ABTB1, ACAA1, ACAA2, ACAD10, ACAD8, ACADVL, ACCS, ACIN1, ACOT9, ACSM3, ACTR3B, ADAM9, ADAMTS14, ADAMTSL4, ADAT3, ADCY3, ADD3, AFDN, AFG2B, AFMID, AGAP1, AGAP4, AGTRAP, AHDC1, AHNAK, AIG1, AKAP9, AKR1A1, AKR1C2, AKT2, ALAD, ALAS2, ALDH16A1, ALDH4A1, ALDH5A1, ALDOC, ALG13, ALG2, ALG3, ALG8, ALKBH2, ALKBH3, ALKBH6, AMBRA1, AMDHD2, ANAPC10, ANAPC11, ANAPC16, ANAPC5, ANK1, ANKFY1, ANKHD1, ANKMY1, ANKRD10, ANKRD13B, ANKRD13D, ANKRD52, ANKS6, ANKZF1, ANLN, ANO9, AP1G2, AP1S2, AP2M1, AP3D1, AP3M1, AP3M2, AP5Z1, APEH, APOBEC3B, APOO, APTX, ARFGAP3, ARFIP1, ARFIP2, ARGLU1, ARHGAP12, ARHGAP17, ARHGAP21, ARHGAP6, ARHGEF11, ARHGEF7, ARID1A, ARID1B, ARL14EP, ARL16, ARMC10, ARNT, ARPC4, ASAP3, ASB1, ASB8, ASCC1, ASPM, ATAD3A, ATAD3B, ATE1, ATF2, ATF5, ATF7IP2, ATG2A, ATG4A, ATG4B, ATM, ATP11B, ATP11C, ATP13A3, ATP7A, ATPAF2, ATR, ATRX, ATXN2, ATXN2L, AUH, AUP1, AURKA, AXIN1, AZIN1, B3GALNT2, BABAM2, BAG6, BAIAP2, BAZ2A, BCAP29, BCAT2, BCCIP, BCKDHB, BCL2L11, BCLAF1, BCOR, BCORL1, BECN1, BICD1, BIN3, BIRC6, BKGD, BLZF1, BMP2K, BOLA3, BORA, BPNT2, BPTF, BRAT1, BRD4, BRD8, BRD9, BRWD1, BSDC1, BTAF1, BTBD2, BTN2A1, BUB3, BZW2, C11orf24, C19orf47, C1D, C1orf159, C1orf174, C1orf52, C20orf96, C22orf39, C2CD2L, C4orf33, C6orf52, C8orf76, CAD, CAMK2G, CAPN10, CAPN2, CAPN7, CAPRIN2, CARM1, CASC3, CASP10, CASP8, CAST, CATSPER2, CBLB, CBS, CCDC107, CCDC136, CCDC138, CCDC14, CCDC186, CCDC28B, CCDC66, CCDC74A, CCHCR1, CCNL1, CCNL2, CCNQ, CCNT1, CCT5, CD37, CD46, CD47, CD53, CD58, CD59, CD80, CDADC1, CDC14B, CDC16, CDC37, CDC42BPA, CDC7, CDCA3, CDCA7, CDK10, CDK5RAP3, CDS2, CDV3, CEBPZ, CELF1, CENPC, CENPI, CENPK, CENPO, CENPT, CENPV, CENPW, CEP104, CEP170, CEP295, CEP44, CEP57L1, CEP70, CEP78, CEP95, CFAP119, CFLAR, CHAMP1, CHCHD7, CHD2, CHD3, CHEK1, CHEK2, CHFR, CHID1, CHKB, CHMP4C, CHORDC1, CHPF2, CHTF18, CHTOP, CIAO3, CIP2A, CIRBP, CIT, CKLF, CLASP1, CLASRP, CLCN5, CLCN6, CLCN7, CLDN15, CLIP1, CLK4, CLN6, CLNS1A, CLOCK, CLSPN, CNOT1, CNOT2, CNOT9, CNPY2, CNST, CNTRL, CNTROB, COA1, COCH, COG7, COG8, COLGALT2, COMMD2, COMMD3, COPE, COPS2, COPS5, COPS7B, COPS8, COQ3, COQ6, CORO7, CORO7-PAM16, COX15, COX20, CPNE1, CPNE7, CPSF1, CPSF3, CPSF4, CRACR2B, CRAMP1, CRBN, CREBZF, CRELD1, CREM, CRYZ, CRYZL1, CS, CSAD, CSAG1, CSNK1D, CSNK1E, CTDSPL2, CTH, CTNNB1, CTSB, CUL7, CUL9, CUTC, CUX1, CWC25, CXXC1, CYB5R5, D2HGDH, DALRD3, DAPK3, DBF4, DCAF10, DCAF6, DCAF8, DCP2, DCTD, DCTN2, DCTN3, DCUN1D4, DCUN1D5, DCXR, DDR1, DDRGK1, DDX19A, DDX39A, DDX39B, DDX42, DDX46, DDX5, DDX50, DDX51, DDX55, DDX59, DECR2, DEF8, DENND4B, DENND5A, DEPDC4, DERL2, DFFA, DGAT1, DGCR2, DGCR6, DGCR6L, DGCR8, DGKE, DGLUCY, DGUOK, DHDH, DHRS1, DHRS11, DHX15, DHX29, DHX34, DHX9, DIMT1, DIP2A, DIS3, DLG1, DLG5, DLGAP5, DMAC2, DMTF1, DMTN, DMXL2, DNAAF3, DNAH14, DNAJC10, DNAJC2, DNHD1, DNM1L, DNM2, DNMT3B, DNPH1, DOCK11, DONSON, DOT1L, DPH3, DPH5, DPH7, DPM1, DPP7, DPP8, DPP9, DPY19L3, DRAM2, DRC8, DROSHA, DSN1, DTWD1, DTX2, DXO, DYNC1LI2, DYRK4, EAF1, EBPL, ECI2, ECM1, ECT2, EDC3, EDRF1, EEF1B2, EEF1D, EEF2KMT, EFCAB11, EFHC1, EFHD2, EFR3A, EHMT2, EI24, EIF2B5, EIF3B, EIF4A2, EIF4H, ELAPOR2, ELK1, ELMO2, ELOC, ELP1, ELP2, ELP6, EMC6, EME1, EMSY, ENGASE, ENKD1, ENOSF1, ENTR1, EPB41, EPHB6, EPRS1, ERBIN, ERCC1, ERCC2, ERCC3, ERLIN1, ESPL1, ESYT2, ETHE1, ETV1, EXO1, EXOC1, EXOC3L1, EXOC7, EXOSC1, EXOSC9, EZH1, EZH2, FAAP100, FAAP20, FADS3, FAHD2A, FAM114A1, FAM135A, FAM193A, FAM193B, FAM219B, FAM3A, FAM76A, FAM86B1, FANCA, FANCG, FANCI, FARP2, FASTK, FBXL12, FBXL13, FBXL5, FBXL8, FBXO25, FBXO3, FBXO4, FBXO44, FBXO9, FCGR2A, FCHSD1, FCSK, FEZ2, FIP1L1, FIS1, FKBP7, FKBP9, FLNA, FLNC, FLOT1, FLVCR1, FN1, FNTB, FOXH1, FOXK1, FOXM1, FRG1, FTSJ1, FUS, FUT1, FXR1, GAB2, GABPB1, GAK, GALNT11, GALNT7, GANC, GAPVD1, GBA2, GCFC2, GDPD5, GFM2, GGA1, GGA2, GGCT, GINS3, GIT2, GLI4, GLYR1, GMEB1, GMIP, GMPPA, GMPR2, GNAS, GNB1L, GNB3, GNPDA1, GNPTAB, GNPTG, GOLGA1, GOLGA3, GOLGA8B, GOLIM4, GOLPH3L, GON4L, GON7, GPAT4, GPBP1, GPBP1L1, GRIPAP1, GRK6, GSE1, GTF2I, GTF3C2, GTPBP2, GTPBP3, GUSB, GYPA, GYPB, H2AC6, H2BC15, HADHA, HAGHL, HARS2, HAUS2, HAUS7, HBE1, HDAC10, HDAC3, HDAC7, HDGFL3, HEATR1, HECTD1, HECTD3, HELLS, HELZ2, HERC1, HERC2, HEXD, HIBCH, HIRA, HJURP, HLTF, HM13, HMG20B, HMGCR, HMGCS1, HMGN3, HMGN5, HMMR, HNRNPA1, HNRNPC, HNRNPD, HNRNPDL, HNRNPH1, HNRNPK, HNRNPLL, HNRNPM, HNRNPU, HOXB3, HP1BP3, HPCAL1, HPS1, HPS4, HPS5, HRAS, HSD17B1, HSD17B7, HSF1, HSF2, HSF4, ICAM4, IDE, IFT122, IFT172, IFT20, IFT46, IFT80, IGSF3, IKBKB, IKZF5, IL17RC, IMMP1L, IMMP2L, IMMT, IMPA1, ING3, INO80E, INPP5K, INPPL1, INTS13, INTS14, INTS3, INTS4, INTS6L, INTS8, IP6K2, IPO13, IPO9, IQCB1, IQSEC1, ISCU, ISOC2, ISYNA1, ITGB1BP1, ITGB3BP, ITM2A, ITM2C, IVNS1ABP, JAG2, JKAMP, JMJD1C, JMJD7-PLA2G4B, JMJD8, JOSD2, KANSL3, KARS1, KAT2A, KAT5, KAZN, KBTBD3, KCNH2, KCTD13, KCTD15, KCTD20, KDM3A, KDM4B, KDM4C, KDM6A, KEL, KHDC4, KHSRP, KIAA0319L, KIF13A, KIF18B, KIF23, KIF3C, KIFC3, KISS1R, KIZ, KLC1, KLC2, KLF3, KLHL12, KLHL24, KMT2C, KMT5C, KNOP1, KSR1, KTN1, L2HGDH, L3MBTL1, L3MBTL2, LARP1, LARP4, LATS1, LBR, LCMT1, LDAF1, LDAH, LEF1, LETMD1, LGALS8, LIG1, LIG3, LLGL1, LLPH, LMAN2L, LMBR1, LMF2, LPCAT4, LPIN1, LRCH4, LRIF1, LRP8, LRR1, LRRC23, LRRC40, LRRC42, LRRCC1, LRRFIP2, LRWD1, LSM14A, LSR, LSS, LTA4H, LTBP3, LTBP4, LTBR, LUC7L, LUC7L2, LUC7L3, LUZP1, LYN, LYRM1, LZTR1, MACROD1, MACROH2A1, MAEA, MAF1, MAGEA2B, MAGEA3, MAGI1, MAGOHB, MAMDC4, MAN2A2, MAN2B1, MAN2C1, MAP4, MAP4K2, MAP4K3, MAP4K4, MAPDA, MAPK12, MAPK3, MAPK8, MAPK8IP3, MAPK9, MAPKAP1, MARCHF6, MARCHF8, MATCAP1, MATR3, MAU2, MAX, MBD1, MBD6, MBIP, MBTD1, MCM3, MCM8, MCRIP1, MCRIP2, MCRS1, MCUR1, MDC1, MECR, MED15, MED16, MED24, MED8, MEF2C, MEGF8, MEIOB, MELK, METAP1D, METTL14, METTL17, METTL22, METTL25B, METTL26, METTL6, MFF, MFGE8, MGME1, MGRN1, MIB2, MICAL1, MICAL2, MICALL2, MIF4GD, MIIP, MINK1, MIS18BP1, MITD1, MKS1, MLEC, MLH1, MLLT10, MLLT6, MNAT1, MNMIP1, MORF4L2, MORN1, MOV10, MPDU1, MPHOSPH9, MPI, MPPE1, MPRIP, MPST, MPV17, MR1, MRGBP, MRI1, MRPL32, MRPL33, MRPL52, MRPL55, MRPS10, MRPS18C, MRPS24, MRPS28, MRPS6, MRRF, MRS2, MSANTD2, MSH5, MSI2, MSL1, MSL3, MTA1, MTCH1, MTERF2, MTF2, MTFR1, MTHFD1, MTHFD2L, MTHFSD, MTIF2, MTMR14, MTMR2, MTMR3, MTNAP1, MTO1, MTOR, MTRES1, MTRR, MUS81, MXD3, MYCL, MYEOV, MYL4, MYL6, MYLIP, MYNN, MYO19, MYO9B, MYRF, MYSM1, N4BP2, NAA11, NAA25, NAA38, NABP1, NADK, NADSYN1, NAE1, NAP1L1, NAPRT, NASP, NBAS, NBEAL2, NBPF11, NCAM2, NCAPG2, NCBP2, NCK1, NCOR2, NCSTN, NDC1, NDE1, NDOR1, NDRG2, NDUFAF5, NDUFAF6, NDUFB5, NDUFS3, NECAB3, NELFCD, NENF, NET1, NEURL4, NF1, NFRKB, NGLY1, NIPA2, NIPSNAP3A, NIT1, NKTR, NLK, NLRP1, NME3, NME6, NMNAT1, NOP2, NOP56, NOSIP, NPC1, NPEPPS, NPHP4, NPIPB3, NPRL3, NR2C2, NR2C2AP, NSD2, NSD3, NSDHL, NSFL1C, NSMCE2, NSUN2, NT5C3A, NTRK1, NUBP2, NUCB2, NUDCD3, NUDT13, NUDT2, NUDT7, NUDT9, NUMA1, NUP214, NUP42, NUP50, NUP54, NUP62CL, NUSAP1, NXF1, OARD1, OCEL1, OCIAD1, ODF2, OGT, OPTN, ORAI2, ORAI3, ORMDL1, OSBPL3, OSGEP, OTUD5, OTUD6B, OXR1, P2RX1, P3H1, P4HA1, P4HA2, PABIR2, PABPC4, PACRGL, PAFAH2, PALS1, PAN2, PAN3, PANK3, PAQR3, PARK7, PARL, PARP6, PARPBP, PATL1, PAXBP1, PAXX, PBRM1, PCBD2, PCED1A, PCF11, PCGF3, PCID2, PCK2, PCM1, PCNP, PCNX3, PCNX4, PCSK4, PCSK7, PCYT1A, PCYT2, PDCD11, PDCD4, PDE8A, PDF, PDGFA, PDGFRA, PDHA1, PDK1, PDXDC1, PEX5, PEX6, PFDN1, PGAP2, PGAP6, PGGHG, PHF1, PHF3, PHF7, PHF8, PHGDH, PHKB, PHKG2, PHYKPL, PI4KA, PI4KB, PIBF1, PICALM, PIDD1, PIEZO1, PIGF, PIGG, PIGL, PIGO, PIGQ, PIK3CA, PIKFYVE, PILRB, PINX1, PKD1, PKP4, PLA2G12A, PLCD1, PLCG1, PLCXD1, PLD1, PLD3, PLEC, PLEKHA5, PLEKHG2, PLEKHM2, PLGRKT, PLK4, PLPPR3, PLSCR3, PMM1, PNISR, PNKP, PNP, PNPT1, POGLUT3, POLB, POLDIP3, POLK, POLL, POLQ, POLR2J2, POLR2J3, POMT1, PON2, POT1, PPCDC, PPHLN1, PPIL2, PPIL3, PPM1K, PPOX, PPP1CB, PPP1R12A, PPP1R35, PPP2R3B, PPP2R5C, PPP4R1, PPP4R3A, PPP4R3B, PPP6R2, PPP6R3, PPT2, PRC1, PRKAA1, PRKAR1B, PRKAR2A, PRKCSH, PRKCZ, PRMT2, PRMT7, PROCA1, PRP4K, PRPF18, PRPF31, PRPF39, PRPSAP1, PRR3, PRRC2B, PRRC2C, PRUNE1, PRXL2B, PSAP, PSD4, PSMA4, PSMC3IP, PSMC5, PSMD11, PSMD6, PSME3IP1, PSME4, PSMG1, PSPC1, PTBP1, PTCD3, PTDSS2, PTGES2, PTGES3L-AARSD1, PTGR2, PTP4A3, PTPMT1, PTPRC, PTPRS, PTS, PUF60, PUM1, PUSL1, PXN, PYCR1, PYM1, QKI, QPCTL, QSOX1, QSOX2, QTRT1, R3HDM4, RAB18, RAB28, RAB4B, RABGGTB, RABL6, RAD1, RAD52, RAD54L, RAD9A, RALGDS, RANGRF, RAP1B, RAP1GAP, RAPGEF2, RASA1, RASA4, RBM12B, RBM19, RBM25, RBM28, RBM3, RBM33, RBM39, RBM41, RBM4B, RBM5, RBM6, RBSN, RCC1, RCC2, RCCD1, RCOR3, RDH13, RDM1, RECQL4, RELL2, REPIN1, RER1, RERE, RETREG2, RETSAT, RFC4, RFC5, RFESD, RFFL, RFNG, RFX2, RFXANK, RGL2, RHBDD2, RHOBTB1, RHOC, RHOF, RHOT1, RHOT2, RIMKLB, RINT1, RIPK2, RIPOR3, RIT1, RMP64, RNF115, RNF121, RNF168, RNF19A, RNF216, RNF24, RNF34, RNMT, RO60, RPA2, RPAIN, RPL10, RPL17, RPL21, RPL22L1, RPL41, RPL7L1, RPP30, RPRD1A, RPRD2, RPS6KA4, RPS6KB1, RPS6KC1, RPUSD1, RPUSD3, RPUSD4, RSBN1L, RSKR, RSRC2, RSRP1, RSU1, RTEL1, RTL10, RUFY2, RUFY3, RUNDC1, RWDD2A, RXYLT1, S100A1, SAC3D1, SAE1, SAFB2, SAP130, SAP30L, SARS2, SART3, SBF1, SCAF4, SCARB1, SCG3, SCMH1, SCML2, SCO2, SCRIB, SCRN2, SCYL1, SDAD1, SDCCAG8, SDR39U1, SEC13, SEC31A, SECISBP2, SEL1L, SELENON, SENP6, SEPTIN6, SERBP1, SERGEF, SERHL2, SETD4, SETD5, SETD6, SETDB1, SFI1, SFR1, SGSM2, SGSM3, SH2B1, SH2D3A, SH3BP2, SH3GLB2, SHARPIN, SHLD1, SIGIRR, SIL1, SINHCAF, SIRT2, SIRT7, SKA2, SLC11A2, SLC12A4, SLC13A3, SLC18B1, SLC25A14, SLC25A17, SLC25A19, SLC25A21, SLC25A26, SLC25A29, SLC25A36, SLC25A37, SLC25A39, SLC25A40, SLC25A43, SLC26A6, SLC29A1, SLC35F5, SLC35H1, SLC37A3, SLC38A1, SLC38A5, SLC39A3, SLC39A4, SLC39A7, SLC43A2, SLC44A4, SLC50A1, SLC5A3, SLC5A6, SLC67A2, SLC6A6, SLC75A1, SLC7A11, SLC7A6, SLC9A6, SLC9D1, SLMAP, SLX1A, SMARCD3, SMC6, SMCO4, SMG1, SMIM14, SMIM7, SMPD4, SNAPC5, SNRNP70, SNRPA1, SNRPB, SNX1, SNX5, SP100, SP140L, SPAG4, SPAG5, SPAG9, SPDL1, SPG11, SPICE1, SPIDR, SPIN1, SPIRE1, SPPL2A, SPPL2B, SPSB3, SPTA1, SPTLC1, SRD5A3, SREBF1, SREK1, SRGAP2, SRP19, SRP9, SRRM1, SRRM2, SRRT, SRSF1, SRSF10, SRSF11, SRSF2, SRSF3, SRSF5, SRSF6, SRSF7, SRSF8, SS18L1, SSBP3, SSBP4, SSX1, ST6GALNAC1, ST6GALNAC4, STAG2, STAR, STARD3, STARD3NL, STAT5B, STAT6, STEAP1B, STK4, STON2, STRADA, STRAP, STRN3, SULT1A4, SUN1, SUN2, SUOX, SUPT5H, SUPT7L, SWI5, SYCP2L, SYK, SYNRG, TADA2A, TAF1, TAF15, TAF1C, TAF1D, TAF5L, TAF8, TANK, TARBP1, TARBP2, TARS3, TASOR2, TATDN2, TBC1D14, TBC1D31, TCAF2, TCAIM, TCEAL9, TCERG1, TCF19, TCF3, TCIRG1, TEAD3, TEDC2, TENT4A, TEPSIN, TESC, TESMIN, TEX30, TFAM, TFDP2, TFPT, TFRC, TGOLN2, THADA, THAP5, THEM4, THOC2, THOC5, THOC6, THUMPD2, THUMPD3, THYN1, TIA1, TIAL1, TIMM21, TIMM23B, TIMM9, TIMMDC1, TJAP1, TJP2, TLE2, TLK2, TM2D2, TMC6, TMCO6, TMEM106C, TMEM116, TMEM126B, TMEM131, TMEM138, TMEM14B, TMEM14C, TMEM168, TMEM175, TMEM191C, TMEM201, TMEM237, TMEM259, TMEM273, TMEM39A, TMEM39B, TMEM41B, TMEM63A, TMEM74B, TMEM94, TMUB2, TNIK, TNKS, TNPO2, TNRC18, TNRC6A, TNRC6B, TOE1, TOM1, TOP2B, TOP6BL, TOR2A, TP53, TP53BP1, TPCN1, TPD52L1, TPD52L2, TPP2, TPR, TPTE, TRA2A, TRA2B, TRAF4, TRAPPC12, TRAPPC13, TRAPPC2L, TRAPPC3, TRAPPC6A, TRDMT1, TREX2, TRIM25, TRIM33, TRIM41, TRIT1, TRMO, TRMT1, TRMT13, TRMT2A, TRMT61B, TRNAU1AP, TRNT1, TRPC4AP, TRPM7, TRPT1, TRPV6, TSC22D2, TSEN15, TSEN2, TSLIG1, TSLIG2, TSN, TSR1, TTC14, TTC32, TTF2, TTLL3, TTLL4, TUBGCP3, TUBGCP4, TUG1, TUSC3, TUT1, TUT4, TXNDC11, TXNL4A, TYK2, TYW3, U2AF1, U2SURP, UAP1, UBA2, UBE2D3, UBE2F, UBE2G2, UBE2Q1, UBE2Q2, UBE3A, UBE3B, UBP1, UBR3, UBR4, UBR5, UBTF, UBXN6, UBXN8, UCHL5, UFD1, UHRF2, ULK3, UNC45A, UPF1, UPF3A, UQCC1, UQCRH, URGCP, URI1, UROS, USF2, USP15, USP16, USP20, USP21, USP25, USP28, USP36, USP45, USP8, UTP14C, UTP4, VARS2, VEGFA, VPS28, VPS36, VPS41, VPS9D1, VRK2, VRK3, VTI1A, VWDE, WAC, WARS1, WASHC3, WBP1, WDR11, WDR27, WDR33, WDR4, WDR45, WDR53, WDR6, WDR62, WDR73, WHR1, WHRN, WNK1, WRAP73, WRNIP1, WSB1, WT1, WWOX, XPO1, XPO4, XPOT, XRRA1, YBX3, YDJC, YIF1A, YY1AP1, ZBTB35, ZBTB43, ZBTB44, ZBTB48, ZC3H13, ZC3H14, ZC3H18, ZC3H4, ZCCHC10, ZDHHC16, ZDHHC7, ZFAND1, ZFAND5, ZFAND6, ZFYVE16, ZFYVE9, ZKSCAN5, ZMIZ1, ZMIZ2, ZMYND8, ZNF107, ZNF175, ZNF195, ZNF207, ZNF215, ZNF23, ZNF266, ZNF280D, ZNF326, ZNF33B, ZNF367, ZNF431, ZNF451, ZNF468, ZNF496, ZNF511, ZNF561, ZNF584, ZNF587, ZNF655, ZNF664, ZNF678, ZNF692, ZNF711, ZNF714, ZNF75A, ZNF780A, ZNF791, ZNF821, ZNF83, ZNG1A, ZNG1B, ZNG1E, ZSCAN12, ZSCAN29, ZSCAN32, ZSWIM8, ZUP1, ZWILCH

Column: supp_gr.181016.114_FileS5.txt--gene
Caption: Supplemental Material
Genes (814): AARS1, ABCC5, ABCD4, ABCF3, ABHD4, ABI1, ABO, ACAA2, ACADM, ACIN1, ACTR3B, ADA, ADAMTSL4, ADAT2, ADCK5, ADD3, ADGRL1, ADNP, AHCY, AK2, AKAP9, AKR1A1, AKR1B1, AKR1C2, ALAD, ALDH4A1, ALDH6A1, ALDOC, ALG9, ALOX12, ALPK1, AMBRA1, AMH, AMOTL1, AMPD2, ANAPC16, ANK1, ANKMY1, ANKRD10, ANKRD36, ANKS6, ANLN, ANXA3, AP1G2, AP1S2, AP3S2, APH1A, APLP2, APTX, ARAP1, ARGLU1, ARHGAP12, ARHGAP33, ARHGAP4, ARHGAP6, ARHGEF11, ARHGEF6, ARHGEF7, ARID1A, ARID1B, ARID4B, ARPC4, ASH1L, ASIC3, ASPM, ATAD2B, ATF2, ATF6, ATF7IP2, ATG13, ATG16L2, ATG4D, ATN1, ATP11C, ATP2A3, ATP5F1D, ATP7A, ATXN2, ATXN3, AUH, BABAM1, BABAM2, BAG1, BAIAP2, BAZ1A, BAZ1B, BBS2, BBS7, BCAT1, BCL2L12, BCL2L2, BCLAF1, BCOR, BDH2, BIN3, BKGD, BMP1, BPHL, BPTF, BRF1, BTBD3, BTN2A1, BTN2A2, BZW2, C14orf93, C19orf25, C19orf47, C1orf52, C21orf58, C22orf39, C2CD5, CAD, CAPN7, CARD19, CARM1, CASP2, CASP8, CBR4, CBY1, CCDC107, CCDC125, CCDC14, CCNC, CCNL2, CCP110, CCR6, CCS, CD33, CDCA7, CDK11A, CDK5RAP3, CEBPZ, CELSR2, CENPC, CENPK, CENPO, CEP290, CEP43, CEP57, CEP83, CEP95, CERS4, CHAF1A, CHCHD7, CHD2, CHFR, CIRBP, CIT, CLASP1, CLCN6, CLCN7, CLDN15, CLINT1, CLN6, CLNS1A, CNIH1, CNOT2, CNTROB, COCH, COG5, COL6A3, COPS7B, COQ4, COQ5, CORO7, COX7A2, CPAP, CPZ, CRACR2B, CRAMP1, CRAT, CREB1, CREB3L2, CRELD1, CRYZ, CSAG1, CSNK1D, CSNK1E, CSNK1G1, CSPP1, CTNNB1, CTTN, CUL5, CUL7, CYB5R5, CYBC1, CYP2F1, CYP2R1, DALRD3, DAPK3, DCAF10, DCAF6, DDX11, DDX42, DDX46, DDX51, DENND4B, DERL2, DEUP1, DHX9, DLG1, DLG4, DMTF1, DMTN, DMXL1, DNAJC19, DNHD1, DNM1L, DNM2, DNMT1, DNMT3B, DPH2, DPH7, DPP8, DPP9, DRAM2, DROSHA, DYNC2I1, EAF2, ECT2, EDC3, EEF1D, EFCAB14, EGFL7, EHBP1, EHMT1, EI24, EIF2A, EIF3E, EIF4A2, ELF2, ELMO2, ELMOD3, ENOSF1, ENPP3, ENTR1, ERCC6, ERI1, EXOC7, EZH1, FADS3, FAHD2A, FAM135A, FAM171A2, FAM193A, FAM219B, FAM229A, FANCI, FANCL, FBXL13, FBXO42, FBXW2, FCHO1, FGFR1OP2, FGFR3, FIGNL1, FLVCR1, FMNL1, FNBP4, FNTB, FRMD8, FRRS1, FRYL, FUBP1, FYN, GABPB1, GAK, GAPVD1, GARRE1, GET1, GGCT, GHDC, GIGYF2, GINS4, GK5, GLMN, GLYR1, GNPDA2, GNPTG, GOLGA4, GOLGA8B, GON4L, GON7, GPATCH8, GPBP1, GPHRA, GTF2IRD1, GULP1, GYPA, GYPB, H2AC6, HAUS7, HCN3, HDAC10, HDAC7, HIC2, HIRA, HIRIP3, HMGN3, HNRNPH1, HNRNPLL, HP1BP3, HPS1, HSD17B7, HSF4, HSPA14, ICE2, IDI1, IFNAR2, IL15RA, ILKAP, IMMP1L, IMMT, ING3, ING4, INIP, INO80E, INPP4A, INTS4, INTS6L, INTS9, ITGB3BP, JMJD7-PLA2G4B, KANSL3, KCNH2, KCTD13, KCTD15, KCTD18, KDM4B, KEL, KIAA1328, KIF13A, KIF18B, KIFC3, KISS1R, KLC1, KLC2, KLHL18, KLHL42, KMT2D, KMT5A, KSR1, L3MBTL2, LAMA5, LARP4B, LEF1, LEPROT, LIN9, LMO2, LPIN1, LPIN3, LRIF1, LRP8, LRRC40, LSM14A, LTAP1, LTBP3, LUC7L, LUC7L3, LYRM1, MADD, MAGOHB, MAN2A2, MAP3K6, MAP3K7, MAP4, MAPK12, MAPK8, MARCHF8, MATR3, MAU2, MBOAT2, MCM3, MCM8, MCU, MDM4, MDN1, MED15, MEGF8, MELK, METTL22, METTL26, MICAL3, MIF4GD, MINK1, MITD1, MKI67, MKNK2, MLLT1, MMS19, MNAT1, MORF4L2, MOV10, MPHOSPH9, MPI, MPPE1, MPZL1, MRGBP, MRPL32, MRPL33, MRPS18C, MRPS28, MSH5, MSMO1, MSTO1, MTG1, MTMR14, MTMR2, MTMR3, MTO1, MTRF1L, MTURN, MVD, MXD3, MXRA8, MYB, NACA, NADK, NAT1, NAXD, NBPF20, NCAPG2, NCBP3, NCKAP1L, NCOA1, NDUFAF5, NDUFAF7, NDUFB10, NDUFB5, NEDD1, NEK1, NEU3, NFYA, NHLRC3, NIPA2, NIT1, NLRP2, NME3, NOL9, NOM1, NPC1, NPEPPS, NPIPA1, NPL, NPRL2, NPRL3, NR2C2AP, NSD3, NSMAF, NT5C2, NUDT22, NUDT4, NUMB, NUP50, NUP62CL, NUSAP1, OCRL, OGDH, OGFOD2, OS9, OSBPL3, OSBPL7, OSTC, P4HA2, PACRGL, PALS2, PAN2, PAN3, PANK2, PANK4, PAOX, PARD3, PARL, PARN, PARPBP, PAX6, PAXX, PCF11, PCNX4, PCSK4, PCYOX1L, PCYT2, PDE4DIP, PDGFRA, PDLIM5, PGAP2, PGGHG, PHACTR4, PHF1, PHF11, PHF12, PHF7, PHTF1, PI4KA, PIF1, PIGBOS1, PIGF, PIGL, PIGP, PIGQ, PIP4P2, PKP4, PLD2, PLEKHM1, PLEKHM2, PLRG1, PLSCR1, PNISR, POC1B, POLA1, POLD2, POLR1D, POLR2J2, POMT1, POTEE, PPCDC, PPIL3, PPIP5K1, PPM1K, PPM1M, PPP1R35, PPP2R3B, PPP2R5C, PPP3CC, PPP6R3, PPT1, PRC1, PRKAR2A, PRKCSH, PRKRIP1, PRMT2, PRP4K, PRPF18, PRRC2C, PRSS16, PSD4, PSMC3, PSMC3IP, PSMD11, PSMF1, PTCD3, PTDSS2, PTS, PUM1, PWP2, PXN, QSOX1, RAB27A, RAB28, RAB5A, RAB9A, RABGGTB, RAD54L, RAP1GDS1, RAPGEF2, RASA4, RASGRP4, RASIP1, RB1CC1, RBBP6, RBM23, RBM25, RBM33, RBM39, RBM41, RCC1, RCCD1, RCSD1, RDH13, RECQL4, REDIC1, RELCH, REPIN1, RESF1, REV1, RFC5, RFESD, RFX2, RFX3, RGS12, RGS14, RHBDF1, RHOT1, RIPOR3, RMDN1, RNF123, RNF207, RNF216, RPAIN, RPL21, RPL27A, RPL41, RPLP0, RPP14, RPRD1A, RPRD2, RPS6KA3, RPS8, RPS9, RSRP1, RWDD1, RXYLT1, SAAL1, SAFB2, SAR1B, SCRIB, SDAD1, SDR39U1, SEC31A, SEC31B, SEH1L, SENP5, SEPSECS, SEPTIN5, SERGEF, SETD5, SFI1, SH3BGRL, SIRT2, SKA2, SKP1, SKP2, SLC10A7, SLC25A10, SLC25A16, SLC25A21, SLC25A42, SLC29A1, SLC35H1, SLC38A10, SLC38A9, SLC39A13, SLC39A4, SLC40A1, SLC5A6, SLC66A1, SLC66A2, SLC7A6, SLCO1A2, SLMAP, SLX1A, SMARCA4, SMC4, SMC5, SMG7, SNAPC4, SNAPIN, SNRNP48, SNX14, SP140L, SPAG5, SPIN1, SPOP, SPPL2A, SPTA1, SREK1, SRP19, SRRM1, SRRM2, SRRT, SRSF1, SRSF10, SRSF2, SRSF5, SSX1, SSX2IP, ST3GAL3, ST7, STAG2, STAG3, STAT3, STAT6, STIL, STING1, STRADA, STRIP2, STRN3, STX18, STYXL1, SUN1, SURF2, SYCP2L, SYNJ2, SYVN1, SZRD1, TAF1, TAF1D, TAF2, TAFAZZIN, TANK, TARBP1, TARBP2, TASOR, TBC1D32, TBL1X, TCAF2, TCOF1, TCTN1, TEAD2, TERF1, TFDP1, TFPI, THOC2, TIA1, TKFC, TM2D1, TM4SF19, TMBIM1, TMEM116, TMEM120A, TMEM138, TMEM150A, TMEM218, TMEM234, TMEM44, TMEM69, TMUB2, TNIK, TNK2, TNPO2, TOM1L1, TOP3A, TOP3B, TPP2, TRAIP, TRAK2, TRAPPC10, TRIM25, TRIM33, TRMT1, TRMT11, TRMT2A, TRMT2B, TRMU, TRNAU1AP, TRPT1, TSLIG1, TUBGCP4, TUSC3, TXNRD1, UAP1, UBA2, UBAP2L, UBE3A, UBE3B, UBFD1, UBP1, UBQLN1, UBR4, UBR5, UBXN11, UHRF2, UIMC1, ULK3, UQCC1, UQCRC2, UQCRH, UROS, USP11, USP4, USP8, UTP14C, VAMP3, VARS2, VKORC1, VPS16, VPS29, VPS33A, VWDE, WARS1, WASHC3, WDR27, WDR45, WDR59, WDR77, WDR83, WDR91, WNK1, WRNIP1, XYLB, YBEY, YDJC, YPEL3, ZC3H4, ZC3H7B, ZC4H2, ZCCHC10, ZDHHC19, ZGRF1, ZKSCAN8, ZMYND19, ZNF106, ZNF138, ZNF202, ZNF207, ZNF23, ZNF251, ZNF266, ZNF32, ZNF451, ZNF512, ZNF514, ZNF544, ZNF559, ZNF621, ZNF675, ZNF761, ZNF782, ZNF839, ZNG1A, ZNG1B, ZNG1E, ZWILCH, ZZEF1

Column: supp_gr.181016.114_FileS5.txt--geneName
Caption: Supplemental Material
Genes (819): AARS1, ABCC5, ABCD4, ABCF3, ABHD4, ABI1, ABO, ACAA2, ACADM, ACIN1, ACTR3B, ADA, ADAMTSL4, ADAT2, ADCK5, ADD3, ADGRL1, ADNP, AHCY, AK2, AKAP9, AKR1A1, AKR1B1, AKR1C2, ALAD, ALDH4A1, ALDH6A1, ALDOC, ALG9, ALOX12, ALPK1, AMBRA1, AMH, AMOTL1, AMPD2, ANAPC16, ANK1, ANKMY1, ANKRD10, ANKRD36, ANKS6, ANLN, ANXA3, AP1G2, AP1S2, AP3S2, APH1A, APLP2, APTX, ARAP1, ARGLU1, ARHGAP12, ARHGAP33, ARHGAP4, ARHGAP6, ARHGEF11, ARHGEF6, ARHGEF7, ARID1A, ARID1B, ARID4B, ARPC4, ASH1L, ASIC3, ASPM, ATAD2B, ATF2, ATF6, ATF7IP2, ATG13, ATG16L2, ATG4D, ATN1, ATP11C, ATP2A3, ATP5F1D, ATP7A, ATXN2, ATXN3, AUH, BABAM1, BABAM2, BAG1, BAIAP2, BAZ1A, BAZ1B, BBS2, BBS7, BCAT1, BCL2L12, BCL2L2, BCLAF1, BCOR, BDH2, BIN3, BKGD, BMP1, BPHL, BPTF, BRF1, BTBD3, BTN2A1, BTN2A2, BZW2, C14orf93, C19orf25, C19orf47, C1orf52, C21orf58, C22orf39, C2CD5, CAD, CAPN7, CARD19, CARM1, CASP2, CASP8, CBR4, CBY1, CCDC107, CCDC125, CCDC14, CCNC, CCNL2, CCNQ, CCP110, CCR6, CCS, CD33, CDCA7, CDK11A, CDK5RAP3, CEBPZ, CELSR2, CENPC, CENPK, CENPO, CEP290, CEP43, CEP57, CEP83, CEP95, CERS4, CHAF1A, CHCHD7, CHD2, CHFR, CIRBP, CIT, CLASP1, CLCN6, CLCN7, CLDN15, CLINT1, CLN6, CLNS1A, CNIH1, CNOT2, CNTROB, COCH, COG5, COL6A3, COPS7B, COQ4, COQ5, CORO7, COX7A2, CPAP, CPZ, CRACR2B, CRAMP1, CRAT, CREB1, CREB3L2, CRELD1, CRYZ, CSAG1, CSNK1D, CSNK1E, CSNK1G1, CSPP1, CTNNB1, CTTN, CUL5, CUL7, CYB5R5, CYBC1, CYP2F1, CYP2R1, DALRD3, DAPK3, DCAF10, DCAF6, DDX11, DDX42, DDX46, DDX51, DENND4B, DERL2, DEUP1, DHX9, DLG1, DLG4, DMTF1, DMTN, DMXL1, DNAJC19, DNHD1, DNM1L, DNM2, DNMT1, DNMT3B, DPH2, DPH7, DPP8, DPP9, DRAM2, DROSHA, DYNC2I1, EAF2, ECT2, EDC3, EEF1D, EFCAB14, EGFL7, EGFL8, EHBP1, EHMT1, EI24, EIF2A, EIF3E, EIF4A2, ELF2, ELMO2, ELMOD3, ENOSF1, ENPP3, ENTR1, ERCC6, ERI1, EXOC7, EZH1, FADS3, FAHD2A, FAM135A, FAM171A2, FAM193A, FAM219B, FAM229A, FANCI, FANCL, FBXL13, FBXO42, FBXW2, FCHO1, FGFR1OP2, FGFR3, FIGNL1, FLVCR1, FMNL1, FNBP4, FNTB, FRMD8, FRRS1, FRYL, FUBP1, FYN, GABPB1, GAK, GAPVD1, GARRE1, GET1, GGCT, GHDC, GIGYF2, GINS4, GK5, GLMN, GLYR1, GNPDA2, GNPTG, GOLGA4, GOLGA8B, GON4L, GON7, GPATCH8, GPBP1, GPHRA, GPS2, GTF2I, GTF2IRD1, GULP1, GYPA, GYPB, H2AC6, HAUS7, HCN3, HDAC10, HDAC7, HIC2, HIRA, HIRIP3, HMGN3, HNRNPH1, HNRNPLL, HP1BP3, HPS1, HSD17B7, HSF4, HSPA14, ICE2, IDI1, IFNAR2, IL15RA, ILKAP, IMMP1L, IMMT, ING3, ING4, INIP, INO80E, INPP4A, INTS4, INTS6L, INTS9, ITGB3BP, JMJD7-PLA2G4B, KANSL3, KCNH2, KCTD13, KCTD15, KCTD18, KDM4B, KEL, KIAA1328, KIF13A, KIF18B, KIFC3, KISS1R, KLC1, KLC2, KLHL18, KLHL42, KMT5A, KSR1, L3MBTL2, LAMA5, LARP4B, LEF1, LEPROT, LIN9, LMO2, LPIN1, LPIN3, LRIF1, LRP8, LRRC40, LSM14A, LTAP1, LTBP3, LUC7L, LUC7L3, LYRM1, MADD, MAGOHB, MAN2A2, MAP3K6, MAP3K7, MAP4, MAPK12, MAPK8, MARCHF8, MATR3, MAU2, MBOAT2, MCM3, MCM8, MCU, MDM4, MDN1, MED15, MEGF8, MELK, METTL22, METTL26, MICAL3, MIF4GD, MINK1, MITD1, MKI67, MKNK2, MLLT1, MMS19, MNAT1, MORF4L2, MOV10, MPHOSPH9, MPI, MPPE1, MPZL1, MRGBP, MRPL32, MRPL33, MRPS18C, MRPS28, MSH5, MSMO1, MSTO1, MTG1, MTMR14, MTMR2, MTMR3, MTO1, MTRF1L, MTURN, MVD, MXD3, MXRA8, MYB, NACA, NADK, NAT1, NAXD, NCAPG2, NCBP3, NCKAP1L, NCOA1, NDUFAF5, NDUFAF7, NDUFB10, NDUFB5, NDUFB8, NEDD1, NEK1, NEU3, NFYA, NHLRC3, NIPA2, NIT1, NLRP2, NME3, NOL9, NOM1, NPC1, NPEPPS, NPL, NPRL2, NPRL3, NR2C2AP, NSD3, NSMAF, NT5C2, NUDT22, NUDT4, NUMB, NUP50, NUP62CL, NUSAP1, OCRL, OGDH, OGFOD2, OS9, OSBPL3, OSBPL7, OSTC, P4HA2, PACRGL, PAN2, PAN3, PANK2, PANK4, PAOX, PARD3, PARL, PARN, PARPBP, PAX6, PAXX, PCF11, PCNX4, PCSK4, PCYOX1L, PCYT2, PDE4DIP, PDGFRA, PDLIM5, PGAP2, PGGHG, PHACTR4, PHF1, PHF11, PHF12, PHF7, PHTF1, PI4KA, PIF1, PIGF, PIGL, PIGP, PIGQ, PIP4P2, PKP4, PLD2, PLEKHM1, PLEKHM2, PLRG1, PLSCR1, PNISR, POC1B, POLA1, POLD2, POLR1D, POLR2J2, POLR2J3, POMT1, POTEE, PPCDC, PPIL3, PPIP5K1, PPM1K, PPM1M, PPP1R35, PPP2R3B, PPP2R5C, PPP3CC, PPP6R3, PPT1, PRC1, PRICKLE4, PRKAR2A, PRKCSH, PRKRIP1, PRMT2, PRP4K, PRPF18, PRRC2B, PRRC2C, PRSS16, PSD4, PSMC3, PSMC3IP, PSMD11, PSMF1, PTCD3, PTDSS2, PTS, PUM1, PWP2, PXN, QSOX1, RAB27A, RAB28, RAB5A, RAB9A, RABGGTB, RAD54L, RAP1GDS1, RAPGEF2, RASA4, RASGRP4, RASIP1, RB1CC1, RBBP6, RBM23, RBM25, RBM33, RBM39, RBM41, RCC1, RCCD1, RCSD1, RDH13, RECQL4, REDIC1, RELCH, REPIN1, RESF1, REV1, RFC5, RFESD, RFX2, RFX3, RGS12, RGS14, RHBDF1, RHOT1, RIPOR3, RMDN1, RNF115, RNF123, RNF207, RNF216, RPAIN, RPL21, RPL27A, RPL41, RPLP0, RPP14, RPRD1A, RPRD2, RPS6KA3, RPS8, RPS9, RSRP1, RWDD1, RXYLT1, SAAL1, SAFB2, SAR1B, SCO2, SCRIB, SDAD1, SDR39U1, SEC31A, SEC31B, SEH1L, SENP5, SEPSECS, SEPTIN5, SERGEF, SETD5, SFI1, SH3BGRL, SIRT2, SKA2, SKP1, SKP2, SLC10A7, SLC25A10, SLC25A16, SLC25A21, SLC25A42, SLC29A1, SLC35H1, SLC38A10, SLC38A9, SLC39A13, SLC39A4, SLC40A1, SLC5A6, SLC66A1, SLC66A2, SLC7A6, SLCO1A2, SLMAP, SLX1A, SMARCA4, SMC4, SMC5, SMG7, SNAPC4, SNAPIN, SNRNP48, SNX14, SP140L, SPAG5, SPIN1, SPOP, SPPL2A, SPTA1, SREK1, SRP19, SRRM1, SRRM2, SRRT, SRSF1, SRSF10, SRSF2, SRSF5, SSX1, SSX2IP, ST3GAL3, ST7, STAG2, STAG3, STAT3, STAT6, STIL, STING1, STRADA, STRIP2, STRN3, STX18, STYXL1, SUN1, SURF2, SYCP2L, SYNJ2, SYVN1, SZRD1, TAF1, TAF15, TAF1D, TAF2, TANK, TARBP1, TARBP2, TASOR, TBC1D32, TBL1X, TCAF2, TCOF1, TCTN1, TEAD2, TERF1, TFDP1, TFPI, THOC2, TIA1, TKFC, TM2D1, TM4SF19, TMBIM1, TMEM116, TMEM120A, TMEM138, TMEM150A, TMEM218, TMEM234, TMEM44, TMEM69, TMUB2, TNIK, TNK2, TNPO2, TOM1L1, TOP3A, TOP3B, TPP2, TRAIP, TRAK2, TRAPPC10, TRIM25, TRIM33, TRMT1, TRMT11, TRMT2A, TRMT2B, TRMU, TRNAU1AP, TRPT1, TSLIG1, TUBGCP4, TUSC3, TXNRD1, UAP1, UBA2, UBAP2L, UBE3A, UBE3B, UBFD1, UBP1, UBQLN1, UBR4, UBR5, UBXN11, UHRF2, UIMC1, ULK3, UQCC1, UQCRC2, UQCRH, UROS, USP11, USP4, USP8, UTP14C, VAMP3, VARS2, VKORC1, VPS16, VPS29, VPS33A, VWDE, WARS1, WASHC3, WDR27, WDR45, WDR59, WDR77, WDR83, WDR91, WNK1, WRNIP1, XYLB, YBEY, YDJC, YPEL3, ZC3H4, ZC3H7B, ZC4H2, ZCCHC10, ZDHHC19, ZGRF1, ZKSCAN8, ZMYND19, ZNF106, ZNF138, ZNF202, ZNF207, ZNF23, ZNF251, ZNF266, ZNF32, ZNF451, ZNF512, ZNF514, ZNF544, ZNF559, ZNF621, ZNF675, ZNF761, ZNF782, ZNF839, ZNG1A, ZNG1B, ZNG1E, ZWILCH, ZZEF1
